Gene lists read by software from the paper's tables and supplementary files (Rummagene). Names were converted to human gene symbols, whatever the organism studied; row order is not kept.

Genes (10): ADAM33 A1BG ADAM11 ACOT12 A4GALT ADRA2A ACTN2 AAAS ADAMTS14 ACHE
Column: 41467_2020_17305_MOESM5_ESM.xlsx-Sup_Data_5_Gene_sets-Unnamed_3
Caption: e.g., heart development. These gene sets are listed for each tissue in Supplementary Data **5a**  Supplementary Data 5

Genes (11): ADAMTS17 ALPL ARHGAP20 ADAMTS14 A4GALT ABCA2 ACTL6B ADAM33 ADRA2B ADAMTS16 ABCB4
Column: 41467_2020_17305_MOESM5_ESM.xlsx-Sup_Data_5_Gene_sets-Unnamed_4
Caption: e.g., heart development. These gene sets are listed for each tissue in Supplementary Data **5a**  Supplementary Data 5

Genes (10): ACADL ABCA3 ALX3 AP1M2 BCL3 ALX1 ACTN2 ADAMTS16 ABHD12B ADAMTS18
Column: 41467_2020_17305_MOESM5_ESM.xlsx-Sup_Data_5_Gene_sets-Unnamed_5
Caption: e.g., heart development. These gene sets are listed for each tissue in Supplementary Data **5a**  Supplementary Data 5

Genes (12): ABO BMPR1B ADRA2A ALDH1A3 ALX4 ACKR3 CLMB ARHGAP20 ACSL1 ADAM11 ANKRD18B ABCC3
Column: 41467_2020_17305_MOESM5_ESM.xlsx-Sup_Data_5_Gene_sets-Unnamed_6
Caption: e.g., heart development. These gene sets are listed for each tissue in Supplementary Data **5a**  Supplementary Data 5

Genes (10): ATP6V1C2 ARHGAP20 BMAL1 ABCC8 CA12 ABTB3 AFAP1L2 ACTC1 ACVRL1 ADCYAP1
Column: 41467_2020_17305_MOESM5_ESM.xlsx-Sup_Data_5_Gene_sets-Unnamed_7
Caption: e.g., heart development. These gene sets are listed for each tissue in Supplementary Data **5a**  Supplementary Data 5

Genes (12): C11orf58 AVP ADAMTS5 BHLHE41 ASPHD2 ACADL CD1D AREG B4GALNT3 ADCYAP1R1 ACTN2 ABHD15
Column: 41467_2020_17305_MOESM5_ESM.xlsx-Sup_Data_5_Gene_sets-Unnamed_8
Caption: e.g., heart development. These gene sets are listed for each tissue in Supplementary Data **5a**  Supplementary Data 5

Genes (13): ABLIM2 ABTB3 ADAMTS9 CA8 AMER2 CLEC14A ADAM11 BMPR1B BARX1 C11orf58 ACHE COL8A1 BAHD1
Column: 41467_2020_17305_MOESM5_ESM.xlsx-Sup_Data_5_Gene_sets-Unnamed_9
Caption: e.g., heart development. These gene sets are listed for each tissue in Supplementary Data **5a**  Supplementary Data 5

Genes (13): ACOT12 CACNA1D ADAMTS8 NICOL1 C12orf56 ADCY5 ABO CACNA1G CORO6 AMER3 BEGAIN ABTB3 CNTFR
Column: 41467_2020_17305_MOESM5_ESM.xlsx-Sup_Data_5_Gene_sets-Unnamed_10
Caption: e.g., heart development. These gene sets are listed for each tissue in Supplementary Data **5a**  Supplementary Data 5

Genes (11): DNAAF3 ADAMTSL3 ACSL1 ADRA2A ANKRD30BL C11orf58 CAMSAP3 ACADL COL24A1 CHRM2 CYP26B1
Column: 41467_2020_17305_MOESM5_ESM.xlsx-Sup_Data_5_Gene_sets-Unnamed_11
Caption: e.g., heart development. These gene sets are listed for each tissue in Supplementary Data **5a**  Supplementary Data 5

Genes (12): DOCK9 CACNA1G ADAMTSL5 DLL3 FAM110C APC2 ACHE AFAP1L2 CDH20 ACTL6B CHST1 C17orf107
Column: 41467_2020_17305_MOESM5_ESM.xlsx-Sup_Data_5_Gene_sets-Unnamed_12
Caption: e.g., heart development. These gene sets are listed for each tissue in Supplementary Data **5a**  Supplementary Data 5

Genes (12): C1QTNF9B ARHGAP22 CLSTN2 ADORA2A CHST9 ACOT4 CALCB ACVR1C FAM149A AHNAK DLX5 DPP6
Column: 41467_2020_17305_MOESM5_ESM.xlsx-Sup_Data_5_Gene_sets-Unnamed_13
Caption: e.g., heart development. These gene sets are listed for each tissue in Supplementary Data **5a**  Supplementary Data 5

Genes (12): ARHGAP36 SHISAL2A DPYSL4 CNTFR ADRB2 ADAMTS14 C8orf34 CDH12 FNDC10 EMX2 ACSF3 COL8A1
Column: 41467_2020_17305_MOESM5_ESM.xlsx-Sup_Data_5_Gene_sets-Unnamed_14
Caption: e.g., heart development. These gene sets are listed for each tissue in Supplementary Data **5a**  Supplementary Data 5

Genes (13): FAM181B C1QTNF1 ALS2CL CACNA1G CMTM2 CXCL1 DUSP9 ADAMTS17 COL8A2 ACSL1 ARPP21 SHISAL2B AFAP1L1
Column: 41467_2020_17305_MOESM5_ESM.xlsx-Sup_Data_5_Gene_sets-Unnamed_15
Caption: e.g., heart development. These gene sets are listed for each tissue in Supplementary Data **5a**  Supplementary Data 5

Genes (11): FAM162B CACNA1D COL24A1 ACSS1 FOXC2 CYS1 ADAMTSL3 EBF2 ASCL1 CORO2B AMOTL1
Column: 41467_2020_17305_MOESM5_ESM.xlsx-Sup_Data_5_Gene_sets-Unnamed_16
Caption: e.g., heart development. These gene sets are listed for each tissue in Supplementary Data **5a**  Supplementary Data 5

Genes (13): COL8A2 CPNE5 EMX2 DLL1 ACTL6B FOXF1 CYP26B1 AMOTL2 ANKRD18A CDH8 FOXD1 ASIC4 ADAMTSL5
Column: 41467_2020_17305_MOESM5_ESM.xlsx-Sup_Data_5_Gene_sets-Unnamed_17
Caption: e.g., heart development. These gene sets are listed for each tissue in Supplementary Data **5a**  Supplementary Data 5

Genes (13): ENTPD3 ACTN2 ELOVL2 ADORA2A ANKRD33B ERG ASPHD2 FOXF2 CR1 DLL3 FOXL1 ANKRD1 CDX1
Column: 41467_2020_17305_MOESM5_ESM.xlsx-Sup_Data_5_Gene_sets-Unnamed_18
Caption: e.g., heart development. These gene sets are listed for each tissue in Supplementary Data **5a**  Supplementary Data 5

Genes (13): ATCAY CFD GPR156 AP5B1 ERG ANKRD34A ADORA2B EPB41L4B ADAM8 GATA3 EPHA6 CSMD3 EVX2
Column: 41467_2020_17305_MOESM5_ESM.xlsx-Sup_Data_5_Gene_sets-Unnamed_19
Caption: e.g., heart development. These gene sets are listed for each tissue in Supplementary Data **5a**  Supplementary Data 5

Genes (13): ANKRD44 ICAM4 CALHM6 CYP26B1 EPHA5 GDNF GREM1 GASK1A ADAMTS15 ADRA2C AVP B3GNT9 COL15A1
Column: 41467_2020_17305_MOESM5_ESM.xlsx-Sup_Data_5_Gene_sets-Unnamed_20
Caption: e.g., heart development. These gene sets are listed for each tissue in Supplementary Data **5a**  Supplementary Data 5

Genes (12): B3GAT1 GPC5 TENT5C CPLX1 HERC5 GPR176 ADAMTS17 CYP4X1 ERICH5 B4GALNT3 ADRB2 IRAK3
Column: 41467_2020_17305_MOESM5_ESM.xlsx-Sup_Data_5_Gene_sets-Unnamed_21
Caption: e.g., heart development. These gene sets are listed for each tissue in Supplementary Data **5a**  Supplementary Data 5

Genes (13): FOXA3 HOXA10 AFAP1L1 CPVL B3GAT2 DLX1 BIK GRHL2 ADAMTS2 EYA2 APBA1 ITPR3 ADGRV1
Column: 41467_2020_17305_MOESM5_ESM.xlsx-Sup_Data_5_Gene_sets-Unnamed_22
Caption: e.g., heart development. These gene sets are listed for each tissue in Supplementary Data **5a**  Supplementary Data 5

Genes (12): IZUMO1 GABRA1 POPDC1 HNF1B ADAMTSL3 DLX2 CRH APBA2 AGAP2 RETREG1 HES6 BRSK2
Column: 41467_2020_17305_MOESM5_ESM.xlsx-Sup_Data_5_Gene_sets-Unnamed_23
Caption: e.g., heart development. These gene sets are listed for each tissue in Supplementary Data **5a**  Supplementary Data 5

Genes (11): POPDC1 ADAMTSL4 APCDD1 KLRD1 HOXA10 HOXA11 GABRB2 DENND2D AHSP DLX5 GAB3
Column: 41467_2020_17305_MOESM5_ESM.xlsx-Sup_Data_5_Gene_sets-Unnamed_24
Caption: e.g., heart development. These gene sets are listed for each tissue in Supplementary Data **5a**  Supplementary Data 5

Genes (11): GABRG3 LAYN ARHGAP10 GDF6 C1orf115 DPYSL4 ALDH1L1 ADAMTSL5 DHH C12orf42 HOXA13
Column: 41467_2020_17305_MOESM5_ESM.xlsx-Sup_Data_5_Gene_sets-Unnamed_25
Caption: e.g., heart development. These gene sets are listed for each tissue in Supplementary Data **5a**  Supplementary Data 5

Genes (11): MAMLD1 ARHGAP6 DUSP9 EGFL6 CFAP276 HOXA11 GDNF ALOX12 HOXA9 GRM3 ADAP2
Column: 41467_2020_17305_MOESM5_ESM.xlsx-Sup_Data_5_Gene_sets-Unnamed_26
Caption: e.g., heart development. These gene sets are listed for each tissue in Supplementary Data **5a**  Supplementary Data 5

Genes (12): HOXA13 AMER3 GPR160 C1QTNF1 MEOX2 HOXD10 EGFL6 ADCY1 HOXA9 HLA-DQB1 ARHGEF3 ELAVL4
Column: 41467_2020_17305_MOESM5_ESM.xlsx-Sup_Data_5_Gene_sets-Unnamed_27
Caption: e.g., heart development. These gene sets are listed for each tissue in Supplementary Data **5a**  Supplementary Data 5

Genes (12): ESAM GRHL3 HOXD11 HOXB6 HLA-DQB2 HOXA9 AMN C1orf94 EMILIN2 ARHGEF38 NEBL ADCY4
Column: 41467_2020_17305_MOESM5_ESM.xlsx-Sup_Data_5_Gene_sets-Unnamed_28
Caption: e.g., heart development. These gene sets are listed for each tissue in Supplementary Data **5a**  Supplementary Data 5

Genes (13): GRIA4 CFAP299 HOXD12 EXOC3L2 HOXC10 ADCYAP1 HLA-G EPB41L1 ARID5A NKX2-1 HOXB8 NICOL1 ANPEP
Column: 41467_2020_17305_MOESM5_ESM.xlsx-Sup_Data_5_Gene_sets-Unnamed_29
Caption: e.g., heart development. These gene sets are listed for each tissue in Supplementary Data **5a**  Supplementary Data 5

Genes (12): HOXB9 HSPA12A HHEX AP1M2 HOXD13 HOXC11 ADIRF ASXL3 OSMR EPHA5 CFAP77 FAM162B
Column: 41467_2020_17305_MOESM5_ESM.xlsx-Sup_Data_5_Gene_sets-Unnamed_30
Caption: e.g., heart development. These gene sets are listed for each tissue in Supplementary Data **5a**  Supplementary Data 5

Genes (12): ERG HOXD4 FTCDNL1 HOXC10 ADM HOXC4 HID1 ATP2B3 CADPS PDLIM2 AP5B1 ILDR2
Column: 41467_2020_17305_MOESM5_ESM.xlsx-Sup_Data_5_Gene_sets-Unnamed_31
Caption: e.g., heart development. These gene sets are listed for each tissue in Supplementary Data **5a**  Supplementary Data 5

Genes (13): ADM2 HOXC11 C6orf58 GALNT13 HOXD9 AUTS2 CASZ1 APBB1IP GASK1A HNF1B HOXC6 PLCL1 IRS4
Column: 41467_2020_17305_MOESM5_ESM.xlsx-Sup_Data_5_Gene_sets-Unnamed_32
Caption: e.g., heart development. These gene sets are listed for each tissue in Supplementary Data **5a**  Supplementary Data 5

Genes (13): HPSE2 FOXD1 ARAP2 ADORA2A HOXC9 KCNJ3 CDH13 IFNLR1 HOXC4 GATA3 CACNA1A PRDM6 AZIN2
Column: 41467_2020_17305_MOESM5_ESM.xlsx-Sup_Data_5_Gene_sets-Unnamed_33
Caption: e.g., heart development. These gene sets are listed for each tissue in Supplementary Data **5a**  Supplementary Data 5

Genes (13): GNG13 HOXC6 ISL1 HOXD10 ISM1 BAALC CELSR1 KCNJ4 CACNA2D3 ADORA2B AREG PTGER1 FOXF1
Column: 41467_2020_17305_MOESM5_ESM.xlsx-Sup_Data_5_Gene_sets-Unnamed_34
Caption: e.g., heart development. These gene sets are listed for each tissue in Supplementary Data **5a**  Supplementary Data 5

Genes (13): FOXF2 BACH2 SHTN1 JPH4 ADRA2B ARHGAP22 CHRM2 RASSF1 GRIN2D CACNG2 HOXD11 HOXC8 KCNA5
Column: 41467_2020_17305_MOESM5_ESM.xlsx-Sup_Data_5_Gene_sets-Unnamed_35
Caption: e.g., heart development. These gene sets are listed for each tissue in Supplementary Data **5a**  Supplementary Data 5

Genes (13): HOXD12 HBA2 RGCC HOXC9 CITED4 KCNS3 KY BBS5 FRRS1L CACNG6 ARHGAP36 KCNG1 ADRA2C
Column: 41467_2020_17305_MOESM5_ESM.xlsx-Sup_Data_5_Gene_sets-Unnamed_36
Caption: e.g., heart development. These gene sets are listed for each tissue in Supplementary Data **5a**  Supplementary Data 5

Genes (13): GALNTL6 CNGA1 BMAL1 HOXD13 HBZ KLF9 CACNG7 HOXD1 KCNQ5 ADRB1 RHCG LHX2 BCL2
Column: 41467_2020_17305_MOESM5_ESM.xlsx-Sup_Data_5_Gene_sets-Unnamed_37
Caption: e.g., heart development. These gene sets are listed for each tissue in Supplementary Data **5a**  Supplementary Data 5

Genes (11): CADM2 LGR5 BMAL2 HOXB1 LAYN GATA3 HOXD9 CORO2B BCL2L11 HOXD10 RIN3
Column: 41467_2020_17305_MOESM5_ESM.xlsx-Sup_Data_5_Gene_sets-Unnamed_38
Caption: e.g., heart development. These gene sets are listed for each tissue in Supplementary Data **5a**  Supplementary Data 5

Genes (12): CORO6 AIFM3 MEIS3 HOXC4 LHX2 LRRC7 HOXD11 HPSE2 CADPS ARVCF GNG4 BCORL1
Column: 41467_2020_17305_MOESM5_ESM.xlsx-Sup_Data_5_Gene_sets-Unnamed_39
Caption: e.g., heart development. These gene sets are listed for each tissue in Supplementary Data **5a**  Supplementary Data 5

Genes (12): CPNE5 ISM1 ASIC4 GREB1L LHX9 CALY LRRN2 BICC1 MNX1 RSPO2 HOXD4 HSPA12A
Column: 41467_2020_17305_MOESM5_ESM.xlsx-Sup_Data_5_Gene_sets-Unnamed_40
Caption: e.g., heart development. These gene sets are listed for each tissue in Supplementary Data **5a**  Supplementary Data 5

Genes (12): IGF2 GRHL2 NEURL1 LMX1B KANK4 ATCAY LYPD1 CPVL CAMKV HOXD9 AKR7A3 BMI1
Column: 41467_2020_17305_MOESM5_ESM.xlsx-Sup_Data_5_Gene_sets-Unnamed_41
Caption: e.g., heart development. These gene sets are listed for each tissue in Supplementary Data **5a**  Supplementary Data 5

Genes (13): ITGB2 HDAC9 CAMSAP3 AVP KCNG1 SLC15A3 ITGA2 NGFR BMP1 CRIP1 MAMDC2 LRRC3B ALDH1A3
Column: 41467_2020_17305_MOESM5_ESM.xlsx-Sup_Data_5_Gene_sets-Unnamed_42
Caption: e.g., heart development. These gene sets are listed for each tissue in Supplementary Data **5a**  Supplementary Data 5

Genes (13): MFAP3L KCNQ5 KCNJ5 MEOX2 NHLH2 AVPR1B LGI2 BMP2 HPSE2 CSPG5 SLC35D3 CBLN1 ALDH1L1
Column: 41467_2020_17305_MOESM5_ESM.xlsx-Sup_Data_5_Gene_sets-Unnamed_43
Caption: e.g., heart development. These gene sets are listed for each tissue in Supplementary Data **5a**  Supplementary Data 5

Genes (12): MKX ALDH1L2 ITGA11 CCDC177 LHX1 BCL2L10 BMP4 KLRD1 LHX2 NKX2-3 SLC8A3 MMP24
Column: 41467_2020_17305_MOESM5_ESM.xlsx-Sup_Data_5_Gene_sets-Unnamed_44
Caption: e.g., heart development. These gene sets are listed for each tissue in Supplementary Data **5a**  Supplementary Data 5

Genes (13): ANOS1 BSND CCDC184 BCL3 NCCRP1 NKX6-1 LIF MSX1 LHX9 ALOX12 CUX2 SORBS3 LKAAEAR1
Column: 41467_2020_17305_MOESM5_ESM.xlsx-Sup_Data_5_Gene_sets-Unnamed_45
Caption: e.g., heart development. These gene sets are listed for each tissue in Supplementary Data **5a**  Supplementary Data 5

Genes (13): SVEP1 ALOX5 BTG2 KCNG1 NPAS2 MSX2 LMX1B MAPK11 LYPD1 NFE2L3 CCDC185 BHMT DENND2C
Column: 41467_2020_17305_MOESM5_ESM.xlsx-Sup_Data_5_Gene_sets-Unnamed_46
Caption: e.g., heart development. These gene sets are listed for each tissue in Supplementary Data **5a**  Supplementary Data 5

Genes (13): CDH20 DPF3 MAPT MAPK8IP2 AMDHD1 TBX4 C11orf87 NEFM LRMDA SHTN1 NHLH2 MEOX2 NR5A2
Column: 41467_2020_17305_MOESM5_ESM.xlsx-Sup_Data_5_Gene_sets-Unnamed_47
Caption: e.g., heart development. These gene sets are listed for each tissue in Supplementary Data **5a**  Supplementary Data 5

Genes (13): AMH MYOCD MSX2 DUSP8 CDK5R2 C12orf42 NFATC1 TBX5 LAYN MAPRE2 NXPH2 NPY1R C11orf58
Column: 41467_2020_17305_MOESM5_ESM.xlsx-Sup_Data_5_Gene_sets-Unnamed_48
Caption: e.g., heart development. These gene sets are listed for each tissue in Supplementary Data **5a**  Supplementary Data 5

Genes (13): DYSF NGF AMN LHX6 TMEM266 TEDC1 NPY5R MEIS3 MYBPC2 TEKT3 NEBL PDGFB TMEM121B
Column: 41467_2020_17305_MOESM5_ESM.xlsx-Sup_Data_5_Gene_sets-Unnamed_49
Caption: e.g., heart development. These gene sets are listed for each tissue in Supplementary Data **5a**  Supplementary Data 5

Genes (13): NPNT MGARP C1orf115 TNFSF9 ANK3 NGF LHX8 C1orf167 PDX1 CRACR2B OCA2 NGFR CELF4
Column: 41467_2020_17305_MOESM5_ESM.xlsx-Sup_Data_5_Gene_sets-Unnamed_50
Caption: e.g., heart development. These gene sets are listed for each tissue in Supplementary Data **5a**  Supplementary Data 5

Genes (12): CELSR3 PCSK9 WNT2 ANKH C2orf72 LRP1B PCDH8 EMILIN2 MMP24 PDZRN4 NTRK2 OTX1
Column: 41467_2020_17305_MOESM5_ESM.xlsx-Sup_Data_5_Gene_sets-Unnamed_51
Caption: e.g., heart development. These gene sets are listed for each tissue in Supplementary Data **5a**  Supplementary Data 5

Genes (10): PCSK9 OXGR1 ANKLE1 PLXDC1 MOCOS LUZP2 PHACTR3 CGREF1 OTX2 EPB41
Column: 41467_2020_17305_MOESM5_ESM.xlsx-Sup_Data_5_Gene_sets-Unnamed_52
Caption: e.g., heart development. These gene sets are listed for each tissue in Supplementary Data **5a**  Supplementary Data 5

Genes (11): MUC12 PAX2 PRDM1 CHKB C1QTNF5 EPB41L3 PCDHA12 MAPT PTGER4 ANKRD18A PITX1
Column: 41467_2020_17305_MOESM5_ESM.xlsx-Sup_Data_5_Gene_sets-Unnamed_53
Caption: e.g., heart development. These gene sets are listed for each tissue in Supplementary Data **5a**  Supplementary Data 5

Genes (12): PAX8 PTPRU NCAN MKX PRRX2 NICOL1 PLXDC1 CA12 CHL1 ANKRD35 ESAM PRDM1
Column: 41467_2020_17305_MOESM5_ESM.xlsx-Sup_Data_5_Gene_sets-Unnamed_54
Caption: e.g., heart development. These gene sets are listed for each tissue in Supplementary Data **5a**  Supplementary Data 5

Genes (12): RAI2 CA8 CHRM1 C9orf50 NDRG4 PTPRU PRRX2 PLEKHA2 EVA1C ANPEP RGS10 MSX1
Column: 41467_2020_17305_MOESM5_ESM.xlsx-Sup_Data_5_Gene_sets-Unnamed_55
Caption: e.g., heart development. These gene sets are listed for each tissue in Supplementary Data **5a**  Supplementary Data 5

Genes (12): NEFH CACNB3 RETREG1 CACNG2 ANXA2R RNF182 POU3F3 CHST1 PTPN5 MYBPC2 RCAN3 PVALB
Column: 41467_2020_17305_MOESM5_ESM.xlsx-Sup_Data_5_Gene_sets-Unnamed_56
Caption: e.g., heart development. These gene sets are listed for each tissue in Supplementary Data **5a**  Supplementary Data 5

Genes (11): CHST13 NR0B1 RAB29 ENTREP1 PTGER4 CADM4 CACNG8 AOX1 RIMBP2 NFATC1 RNF220
Column: 41467_2020_17305_MOESM5_ESM.xlsx-Sup_Data_5_Gene_sets-Unnamed_57
Caption: e.g., heart development. These gene sets are listed for each tissue in Supplementary Data **5a**  Supplementary Data 5

Genes (12): NR5A1 RSRC1 CAMK2N1 RNF220 RHBG CALCB SCTR NFIX CITED4 FAM20A RAPGEF5 AP1M2
Column: 41467_2020_17305_MOESM5_ESM.xlsx-Sup_Data_5_Gene_sets-Unnamed_58
Caption: e.g., heart development. These gene sets are listed for each tissue in Supplementary Data **5a**  Supplementary Data 5

Genes (11): SEMA6D NRCAM CBX4 SALL3 RIPK4 NGFR CLVS2 AP1S3 FBXO32 CARTPT RASAL3
Column: 41467_2020_17305_MOESM5_ESM.xlsx-Sup_Data_5_Gene_sets-Unnamed_59
Caption: e.g., heart development. These gene sets are listed for each tissue in Supplementary Data **5a**  Supplementary Data 5

Genes (11): SHOX PAQR5 CCDC185 AP5B1 RSRC1 SLC15A3 RASGRF2 PAPPA CNR1 CFAP100 FGF5
Column: 41467_2020_17305_MOESM5_ESM.xlsx-Sup_Data_5_Gene_sets-Unnamed_60
Caption: e.g., heart development. These gene sets are listed for each tissue in Supplementary Data **5a**  Supplementary Data 5

Genes (10): RBM24 SLC16A12 PAX3 CD14 SHOX2 APBB1IP FLT1 CCDC85A CNTFR PCDH15
Column: 41467_2020_17305_MOESM5_ESM.xlsx-Sup_Data_5_Gene_sets-Unnamed_61
Caption: e.g., heart development. These gene sets are listed for each tissue in Supplementary Data **5a**  Supplementary Data 5

Genes (11): PAX9 SIX2 CNTN2 SLC12A8 RCN1 SMOC2 PDLIM2 CD1D CCDC85C FRMD3 APC2
Column: 41467_2020_17305_MOESM5_ESM.xlsx-Sup_Data_5_Gene_sets-Unnamed_62
Caption: e.g., heart development. These gene sets are listed for each tissue in Supplementary Data **5a**  Supplementary Data 5

Genes (12): CD300A RGS9BP AQP3 CFAP184 SCIN SMOC2 SLC45A4 PITPNM3 G0S2 PCDH19 ST8SIA3 CNTNAP5
Column: 41467_2020_17305_MOESM5_ESM.xlsx-Sup_Data_5_Gene_sets-Unnamed_63
Caption: e.g., heart development. These gene sets are listed for each tissue in Supplementary Data **5a**  Supplementary Data 5

Genes (12): SVEP1 TBX15 PODN GAB3 PLEKHN1 CDH11 RIC3 CD38 SELENOV AQP5 CORO2B SYK
Column: 41467_2020_17305_MOESM5_ESM.xlsx-Sup_Data_5_Gene_sets-Unnamed_64
Caption: e.g., heart development. These gene sets are listed for each tissue in Supplementary Data **5a**  Supplementary Data 5

Genes (12): PPP1R3G CPLX2 TBX15 CDKN1C TACSTD2 SGMS2 RORB TBX5 CDH12 ARAP2 POU3F3 GABRB2
Column: 41467_2020_17305_MOESM5_ESM.xlsx-Sup_Data_5_Gene_sets-Unnamed_65
Caption: e.g., heart development. These gene sets are listed for each tissue in Supplementary Data **5a**  Supplementary Data 5

Genes (11): ARHGAP22 TBX4 PPFIA2 PROB1 SHC4 CER1 CRCT1 TOX3 GAS6 TFAP2B CDX4
Column: 41467_2020_17305_MOESM5_ESM.xlsx-Sup_Data_5_Gene_sets-Unnamed_66
Caption: e.g., heart development. These gene sets are listed for each tissue in Supplementary Data **5a**  Supplementary Data 5

Genes (11): CERCAM CEBPA CSMD2 TMEFF2 GATA4 TMEM154 SHROOM1 PRRX2 ARHGAP27 PROKR2 TRIM71
Column: 41467_2020_17305_MOESM5_ESM.xlsx-Sup_Data_5_Gene_sets-Unnamed_67
Caption: e.g., heart development. These gene sets are listed for each tissue in Supplementary Data **5a**  Supplementary Data 5

Genes (10): CHRM2 PRSS12 CSMD3 TSPAN8 PRR15 ARHGAP44 GJA3 SIM1 TMEM121B TTYH1
Column: 41467_2020_17305_MOESM5_ESM.xlsx-Sup_Data_5_Gene_sets-Unnamed_68
Caption: e.g., heart development. These gene sets are listed for each tissue in Supplementary Data **5a**  Supplementary Data 5

Genes (11): TTLL10 SIX2 UNC5D ARHGEF28 PTGER2 GLP1R CELSR3 CHST1 WT1 CSPG5 PSMB8
Column: 41467_2020_17305_MOESM5_ESM.xlsx-Sup_Data_5_Gene_sets-Unnamed_69
Caption: e.g., heart development. These gene sets are listed for each tissue in Supplementary Data **5a**  Supplementary Data 5

Genes (10): SPOCK2 WIF1 GP1BB SIX3 CEP170B PSMB9 PTPRU ARHGEF4 CUX2 CHST15
Column: 41467_2020_17305_MOESM5_ESM.xlsx-Sup_Data_5_Gene_sets-Unnamed_70
Caption: e.g., heart development. These gene sets are listed for each tissue in Supplementary Data **5a**  Supplementary Data 5

Genes (9): RBPJL SLC16A6 SYK PTGER1 GRID1 CFD ARL5C CYP4F22 CHST3
Column: 41467_2020_17305_MOESM5_ESM.xlsx-Sup_Data_5_Gene_sets-Unnamed_71
Caption: e.g., heart development. These gene sets are listed for each tissue in Supplementary Data **5a**  Supplementary Data 5

Genes (9): CHSY3 RDH13 DCC BMAL1 CHRD RALYL SLC16A8 GSAP TGFA
Column: 41467_2020_17305_MOESM5_ESM.xlsx-Sup_Data_5_Gene_sets-Unnamed_72
Caption: e.g., heart development. These gene sets are listed for each tissue in Supplementary Data **5a**  Supplementary Data 5

Genes (8): CISH RGCC UGT8 RAP1GAP ARRDC2 DCDC2C HAND1 CHRM1
Column: 41467_2020_17305_MOESM5_ESM.xlsx-Sup_Data_5_Gene_sets-Unnamed_73
Caption: e.g., heart development. These gene sets are listed for each tissue in Supplementary Data **5a**  Supplementary Data 5

Genes (9): HCN4 RGS10 DCLK1 SLC35D3 RASSF1 CLCF1 CHRM2 UNCX ARSJ
Column: 41467_2020_17305_MOESM5_ESM.xlsx-Sup_Data_5_Gene_sets-Unnamed_74
Caption: e.g., heart development. These gene sets are listed for each tissue in Supplementary Data **5a**  Supplementary Data 5

Genes (9): WT1 DGKI RHCG SLC38A3 RIMBP2 ARTN CLDN11 HDAC9 CHST13
Column: 41467_2020_17305_MOESM5_ESM.xlsx-Sup_Data_5_Gene_sets-Unnamed_75
Caption: e.g., heart development. These gene sets are listed for each tissue in Supplementary Data **5a**  Supplementary Data 5

Genes (8): HEY2 CHST9 RIN3 ZBTB46 SMKR1 DIRAS1 CLEC11A ARVCF
Column: 41467_2020_17305_MOESM5_ESM.xlsx-Sup_Data_5_Gene_sets-Unnamed_76
Caption: e.g., heart development. These gene sets are listed for each tissue in Supplementary Data **5a**  Supplementary Data 5

Genes (7): SPNS2 RPP25 CMPK2 HID1 DIRAS2 CIITA ASCL2
Column: 41467_2020_17305_MOESM5_ESM.xlsx-Sup_Data_5_Gene_sets-Unnamed_77
Caption: e.g., heart development. These gene sets are listed for each tissue in Supplementary Data **5a**  Supplementary Data 5

Genes (7): CITED4 DLL1 SKAP1 CNTFR HRH2 ASS1 SSPN
Column: 41467_2020_17305_MOESM5_ESM.xlsx-Sup_Data_5_Gene_sets-Unnamed_78
Caption: e.g., heart development. These gene sets are listed for each tissue in Supplementary Data **5a**  Supplementary Data 5

Genes (8): RSPO2 SLC13A5 CLIC3 HTRA1 CNTN4 SYNPR ASTN2 DLL3
Column: 41467_2020_17305_MOESM5_ESM.xlsx-Sup_Data_5_Gene_sets-Unnamed_79
Caption: e.g., heart development. These gene sets are listed for each tissue in Supplementary Data **5a**  Supplementary Data 5

Genes (8): COL14A1 ATP2A3 DNER SYT13 IGSF9B SLC16A6 RSRC1 CMTM2
Column: 41467_2020_17305_MOESM5_ESM.xlsx-Sup_Data_5_Gene_sets-Unnamed_80
Caption: e.g., heart development. These gene sets are listed for each tissue in Supplementary Data **5a**  Supplementary Data 5

Genes (8): ATP2C2 SATB2 CNGA1 INPP4B TDRD7 COL27A1 DPYSL2 SLC35F1
Column: 41467_2020_17305_MOESM5_ESM.xlsx-Sup_Data_5_Gene_sets-Unnamed_81
Caption: e.g., heart development. These gene sets are listed for each tissue in Supplementary Data **5a**  Supplementary Data 5

Genes (8): COL2A1 CNTNAP5 SGCZ DPYSL4 ST8SIA5 SPMAP2L INTS12 ATP8B1
Column: 41467_2020_17305_MOESM5_ESM.xlsx-Sup_Data_5_Gene_sets-Unnamed_82
Caption: e.g., heart development. These gene sets are listed for each tissue in Supplementary Data **5a**  Supplementary Data 5

Genes (8): STK3 DPYSL5 COL9A2 COL19A1 AVPR1A IRX4 SHC4 TMEFF2
Column: 41467_2020_17305_MOESM5_ESM.xlsx-Sup_Data_5_Gene_sets-Unnamed_83
Caption: e.g., heart development. These gene sets are listed for each tissue in Supplementary Data **5a**  Supplementary Data 5

Genes (8): SHOX2 SMIM43 COL8A2 B3GNT7 ITGB3 COPZ2 DTX1 STMN2
Column: 41467_2020_17305_MOESM5_ESM.xlsx-Sup_Data_5_Gene_sets-Unnamed_84
Caption: e.g., heart development. These gene sets are listed for each tissue in Supplementary Data **5a**  Supplementary Data 5

Paper: PMC7413392 (part 1 of 2)
